Gene lists read by software from the paper's tables and supplementary files (Rummagene). Names were converted to human gene symbols, whatever the organism studied; row order is not kept.

Genes (3): PCSK7, PCSK9, PCSK5
Column: 12870_2025_Article_7194.nxml-Table_5-Principal_Component

Paper: PMC12395711
